Paper: PMC13632142 (part 6 of 7)
Source: Rummagene, which extracts columns of genes from supplementary tables. Genes are given as human symbols even where the study used another organism, and not in the table's order.

Column: 13073_2026_1711_MOESM2_ESM.xlsx-celltype_markers-Cycling_mammary_luminal_progenitor
Genes (1735): TNPO2 CSRP2 EFNA5 SPATC1L TRMT11 ATP6V1G1 GTF3C5 RUVBL1 MSH6 STMN1 DMAC1 ERBB3 TRAPPC4 GSTP1 RPN2 SLF1 RBP4 CCNH CNOT3 SMIM8 NUP85 S100A13 USP16 PCBD1 PIGF SSX2IP ODF2L SMC3 BRK1 RPS8 LMTK3 PRPF19 MRPS2 UBE2E1 KIT TAF6 IPO9 HEY2 RPS18 NAA35 ZNF90 COMMD3 RARS2 FARSA SAMD1 SLC52A2 GET1 CDCA4 PARL ISYNA1 FBXO17 RPS12 LSG1 DMAC2 ELAPOR1 RPN1 BACE2 C6orf89 HADH APP RARS1 PNPT1 CTDSP2 SERTAD4 KRT5 HMGB1 CLTA PREB STAP2 RAB4A PTRHD1 NCBP2 DEK NSMCE2 PAM DBP RTL8A PLP2 COPS3 SMIM7 MDFI BCL9L SDHA NECTIN1 EPHB3 LDHB GRHPR RPL22L1 ACADM ASF1B PPP1R8 CISD1 NACC1 PTPRF DCK SMAP1 EEF1A1 CETN3 ATP5F1C SEPHS1 BOC CAMK2G RPA1 S100A6 LURAP1L DCTN3 FBL EIF4B RFXANK EXOSC5 LYPLAL1 TIMM50 EIF2S3 RPP38 TFRC ALDH6A1 HES4 HOOK2 NABP2 CASP6 PEX13 SRP72 SYNE4 ERG28 GK5 COX7A2L LRATD1 FBXW9 PRIM1 CWC27 SUMO2 ATP5MC3 MAPKAP1 PSMD1 RPS10 ALDH1A1 MRPS25 SNX2 PRPF31 HNRNPUL1 MAGI3 USE1 TUT7 EIF3D MRPS5 HELLS FKBP10 DCTN6 TPI1 TXNDC9 CHMP2B EIPR1 ARL6IP5 SRSF7 AHCTF1 ANP32E NES CFAP298 MPC2 SPACA6 WDR43 GINS2 HCFC1 VRK2 MRPS12 RBBP8 LAPTM4B RARG MYO10 TXNL1 EIF4E2 ABT1 DNAJC19 FOXC1 MED30 FOLR1 LAD1 MFSD2A RHNO1 METTL17 ATP23 PDCL UGP2 HPRT1 STAU1 ECT2 ESRRA FDX1 SENP5 PSMA3 CLSPN PDCD5 KRTCAP3 AKAP8L UBA2 STX10 RFK HDHD5 HPN SYNE2 TIPRL RBM26 FAM111B GTF3C6 ABRACL PARP2 LRRC42 PPIL4 RPS25 IWS1 IMPA2 UBXN4 TFB1M MCM5 GPX3 CEP78 XXYLT1 CCNC SSB IARS1 TMED10 CLDN8 ASCC1 CTTNBP2NL SLC39A4 DNASE2 CUTA DPM1 MLLT3 THRAP3 SYCP2 GAS2L1 FAM178B TMEM14A PCNT MCM7 FSCN1 SKIC3 EXPH5 AGPAT2 HMGN3 SMOX MBD5 LSM2 PLLP ARL6IP6 RAD23A PRRC1 BOP1 GATAD2A PSMD12 TGIF2 NREP HIKESHI IQCB1 NAA10 KRT8 NUCKS1 RMND5A POLR2B AP2M1 BABAM1 PYCR2 PIGP RAB1A GPN1 NDUFB7 KDM5B ANKRD35 EI24 CD109 MAPK13 TMPO EXOSC4 AP3B1 ITGB1BP1 PGM3 MYG1 EIF1AX GAR1 DCUN1D5 MME PPP2R3A SRPK1 CS APLP2 RAD51AP1 KIF5B PTS PPIE CRYL1 ATP5MC1 GEMIN6 CRABP2 YIPF3 CACNA1A TRMT10C ATP6V1D TPX2 SUCLG1 FBXO27 GMPR RBM4B MARCHF7 TGS1 GOLPH3L MDK PDCL3 YY1 SMC5 TECR RPS19 WRNIP1 DRG1 DTNBP1 EBNA1BP2 ZRANB2 MNAT1 NFIX MORN2 MXRA8 AGO2 KATNA1 KDELR1 FH CBR3 FAM32A COL8A1 SUSD4 OSGEP APRT SELENOF WDR3 SDHAF1 BASP1 ZFPL1 B3GNT5 COX5A TAF1B GTF2F2 MCM6 VAV3 TMEM125 PRCC WDR83OS RBM14 TBC1D7 PPIP5K2 CPSF3 MMADHC APOO UMPS SCYL1 PRMT2 ASF1A ACTR3B MRPS22 ZNF33A NAT14 MTA3 RPIA MEAF6 EIF3K MRPL16 RPL7 ALDH16A1 TUSC3 HSF1 APEX1 SPTLC1 MRPL44 THYN1 NOL10 ARL5B EPHX2 HNRNPA1L3 YME1L1 UQCRH FUNDC1 MRPL33 METTL5 NOP58 ARMCX3 CCT8 DRAM2 DPY30 DYNC2I2 LRRC1 CALML3 POLR2H ARCN1 TP53RK DDX23 TUBA1B MRPL4 GAPDH ZNF462 GADD45GIP1 YTHDF2 MRPS23 MYC GORASP2 H2AX WDR77 ATG101 ZWINT CFL1 CCNB2 MRPL58 TIMMDC1 RLIG1 ZNF791 MTIF2 YWHAQ NANS ILKAP EBPL TMEM97 GRSF1 ACAP2 FAM3B CDK4 KCNK1 PDIA6 ACP1 ZNF274 RCOR3 GUCY1A1 SMARCA1 TMEM123 FDPS TMEM183A ATP5F1A CSDE1 HOMER1 RER1 EDEM2 LXN RBM42 EPCAM PES1 SLC25A6 MRPL51 ACTL6A TM7SF2 FKBP4 WDR12 ADGRL1 ARF1 TTC14 FBXL12 COPE TRNAU1AP RCC1 BAMBI RTCA RRAGA DHCR7 EPN1 SMC1A CENPH CCT7 GGH BCL11A DUSP11 COPS7B GALNT3 RPE C1D MSH2 WDR4 TMEM134 EIF3E ATP5F1B HDAC2 PMS1 HSPBP1 MEX3A DHFR FXN AHNAK2 RASIP1 NUDCD2 RPRD2 GPX7 ZNF146 RHBDD3 PDCD10 HNRNPDL H3-3A PFKP RRP1 EIF4A3 RUVBL2 PAPOLA SCPEP1 RBP7 BTG3 HNRNPK ATF5 CCSER2 DTD1 UBA5 SNRPE VANGL1 PRDX6 SPATS2 GTPBP3 PPP4R3B HSD17B1 TUBG1 ANP32B TRIR NFE2L3 PIGC THAP7 ARPC5L PLEKHA3 ATAD2 GPM6B SCNM1 ERH P4HB RIF1 GDI2 TUBA4A RPS5 PPP1CA TASOR2 SNRPA CSAD NOTCH3 NUP42 RPL28 PAFAH1B3 IFNGR2 MYCBP PCLAF PLPP2 PHAX MCRS1 GOLIM4 KMT5C PCYT1A NDUFV1 SUGP2 SEC61G EMC6 MAN1A2 ANK3 MAP1LC3B SOX9 ADSS2 ACTR10 HNRNPD PHGDH ARB2A SRSF3 CDCA7 AHSA1 GTF2E2 POLR2G MTX2 AGPAT1 DDX10 NAP1L1 VPS72 STOML2 C5orf46 SNRPN STAT3 CRABP1 MCEE STT3A HSP90AB1 TRAPPC3 TRIM2 INHBB CCT5 WDR75 KLHDC3 PRDX1 HACL2 DBI SIRT2 CCT2 PSPH HENMT1 CHCHD2 CCND1 STRAP OFD1 AGL CDC123 GSTO2 DDX1 ORC4 ZCCHC9 PEPD SDHAF3 ACAT2 SF3B2 SRFBP1 LETMD1 SMCO4 BICDL2 UNK RBM8A CKB NASP VDAC2 PFDN2 MRPL36 TOMM20 PLEKHB1 HDAC1 HSPE1 RPLP2 SF3B6 RAB5IF CHCHD1 LSR RBP1 ENTREP3 ROPN1 USP10 STRBP GTPBP4 EZH2 TXLNG CRYAB LSM10 ODC1 CZIB HAUS8 CAND1 SKIL TRMT1 GEMIN2 VMA21 DPAGT1 PRPSAP1 ZNF22 RPL10A ZCCHC7 FYTTD1 MED6 TFDP2 TMEM167A TRIM47 PDCD6 PSMA5 CNOT11 ILF2 NEBL PSMG1 NR2C2AP MRPL9 PERP ZMYM4 MAGEF1 NME1 RNF8 JPT1 ORMDL1 CCDC14 GNAS ETFB FLAD1 MBOAT7 HMGB3 DSP OLA1 ALG3 TFCP2L1 CCDC59 LAPTM4A MRPS9 HIBCH HNRNPH3 PPA1 TSFM KANK2 RAB8A TMEM216 ATP5PD HAUS6 TTYH1 UNC50 FMC1 OCIAD1 ACYP1 RPL18A FKBP8 AK4 EMC2 NDUFS4 EWSR1 NDUFB5 PSMG4 DNAAF2 R3HDM1 SLPI SART1 RXYLT1 CCT4 ALKBH2 SVBP TADA3 RABGGTB RPL41 HPF1 HINT1 RPL39L MRPS14 PNN CDKN2A IGFBP3 MTAP BTF3L4 CLDN7 KRT17 DNAJB11 FARP1 DTYMK MAIP1 RPL7A PUS7L TBC1D4 CBX5 SYNJ2 PSIP1 NIPSNAP1 NMD3 TRAP1 MGST3 CCT3 DDT HNRNPM DPH5 NTAQ1 PSMB2 MELTF TUBA1A SLC4A1AP MBOAT2 TFPT SEC61B MECR SSR1 SORT1 CHMP4C NDUFB3 NMI RDH11 C6orf141 SERPINB5 NOA1 GRTP1 RNF5 POLR1D TSEN15 PSMD4 HIBADH PCMT1 ZBTB44 TBC1D23 SUPT4H1 DDR1 RPL21 GPRC5C SEPTIN10 C1orf52 RDH13 COPS5 SPINT2 BCAS2 ADPRS S100A1 SSBP1 MCTS1 LACTB2 PLEKHA1 DCUN1D1 CBR1 PSMG2 YEATS4 TOPBP1 GMDS COX4I1 OPA1 SS18L2 APIP NHERF1 PIGX XRCC5 CDK1 PLAAT1 ECSIT SHARPIN HNRNPF NSUN6 COMMD8 DERA SDAD1 DDB2 NINJ2 TSPAN6 NT5C3B ZNF524 C9orf40 IRF6 MAD2L1 TMPRSS2 TPR DSCC1 PAK2 LBR RNF113A EXTL2 SUMO3 CDC20 DIS3 EFNA4 UQCRFS1 NRDC FAM162A C1GALT1C1 BBX LPAR2 EIF3H CCT6A AKT2 TIMM23 CEP70 GNL2 A1BG RAB9A POLR1C SLC2A1 RBX1 WRAP73 RPL4 AHCY POLE4 MLF2 SWSAP1 CHD4 BAG5 FEN1 HDDC2 MAPKAPK5 GPAA1 NDUFS1 ADK MORF4L2 UCHL3 PLBD1 AMD1 C8orf76 ZNF622 AASDHPPT ICE1 MRPS10 TBPL1 ZNF444 RACK1 MTHFD1 TMEM258 GON7 MIX23 MRPL22 RPL10 UTP11 MTCH1 HMGA1 FRMD4B DIMT1 RAB10 NKAPD1 DNMT3A COPZ1 MRPL3 PPM1G GOPC MARCKSL1 MRPL39 TMEM218 HSBP1 MRPS33 CHCHD10 NCAPD3 COA6 NQO1 UTP18 ARPC5 LSM12 NAA50 KPNA2 AP1M2 TCP1 RRM1 PRPF3 BEX3 EIF2B3 PSMD2 POGLUT3 PPIC EHF TPT1 POLR2F STK40 TMEM205 SF3A3 NDUFAF4 CADM1 PITPNB CPSF6 LARP6 ISOC2 SMAGP SLC39A7 CEBPG UBE2E3 ATXN7L3B LMNB1 PRR14L PTMA LSM4 ERP44 GLRX2 C19orf53 ACTR1B MLLT11 MBD4 YBEY IFNAR2 PLAA TMEM161A IFI27L1 LARP4B SLC33A1 NDUFA9 GSTZ1 CFAP20 MAN2A1 CYP27A1 PHF6 TACSTD2 YJU2B PAPSS1 TNIK PFN2 ATL2 SUPT16H TK1 ZCRB1 MMP7 METTL21A UBXN7 KLHL23 SLC7A5 AKR1C3 TRAPPC2B PSENEN SSBP4 FKBP3 PCBP2 TATDN1 CKS2 IDI1 WDR83 NDUFS5 BOLA3 IFT81 ZNF638 CRIPT TFAM RPS16 DHPS GIPC1 INTS11 SF3B5 ST14 ZNF581 MRPL14 APH1A NIT2 PRPF18 KLF5 TTLL7 GRHL1 ANXA4 PRKCI EXOSC3 ALG14 TIMM8A MRPS15 CCDC112 VRK3 SOD1 RPS27A PRKCSH PKN2 SSR2 LTBP3 SFN CRYZL1 SUMO1 MRPL18 ATP5PB CXCL14 RPL35A TMEM9 CD63 OST4 SMARCB1 MAGOH RDH14 SH3YL1 PWP1 ERGIC2 BTF3 YIPF4 ASNSD1 BHLHE40 SSR3 SUPV3L1 HEXIM1 ZDHHC12 CENPK EEF1AKMT4 HADHB CD2AP ST3GAL4 RPS6 NUP210 USP1 USP39 DDAH2 THUMPD3 UCK2 TMF1 ZNF580 COMMD2 TMEM237 CYB561A3 AKR1A1 NUDT5 HNRNPA3 TSN PGM1 SLC25A33 CASP8AP2 NOL8 INSIG2 GPN3 S100A11 SNAPC1 GET3 EIF4A2 GNG5 ZNF32 RTN3 HSD17B4 SMC6 RTRAF MYH14 PHB1 PPA2 SHKBP1 NDUFA8 KLHDC2 ESCO1 U2AF2 C2orf76 EXOSC8 UBE2C SMU1 PRDX2 ATPAF1 PSMB5 SPATA33 TIMM17A WDR46 TMEM45A HEY1 HAT1 CDK10 WDR41 TIMM9 NUP62 SLC39A2 OGFRL1 RPS11 CNIH4 SF3B4 PAK4 RANBP1 GMCL1 AKT1S1 SNRPB COQ3 RBIS IFNAR1 TOR3A HAUS1 ALDH3A2 RPS3 PHYH WASHC3 ECH1 ANAPC5 LTN1 HDGFL2 SCP2 GABRP SH3BGR RIOX2 NUMBL H2AZ1 KIN TFG GPSM2 FARSB DDX49 RPL24 NPAT SUGT1 TBL1XR1 NACA TMEM106C TNNT1 SMIM20 PAFAH1B2 PA2G4 MCM3 INO80C CDK5RAP3 ALDH7A1 PRKRA PTTG1IP SMC2 COMTD1 NAE1 MORC4 WWTR1 RPS14 MTSS1 ERC1 BRWD1 MRPS16 EIF3L TPGS2 MYL6B PPHLN1 BCAT2 FADS2 RAF1 BYSL ZNF766 POLR2I PALMD QPRT UBE2L3 PGRMC1 MYADM C1QBP MRPS6 DEMA1 SUV39H2 CKS1B EEF1AKMT1 LRR1 HSDL2 MRPL48 PRPF38A EIF2A SLC25A3 TRIM28 ARL1 CALM2 CCNB1IP1 DCAF10 AQP3 PSMD14 SEC13 VPS26C DBN1 MCCC1 PKP1 PCNA TSLIG3A NUCB2 UCHL5 RPL6 FXYD6 KIF21A IAH1 DVL3 SDHB DNAJC9 RNF168 SPPL3 ACOT8 SENP2 ATP5PO EFNA3 AMMECR1 ISCA1 C1orf122 TOMM70 ITGB3BP DDX50 FHL3 TSEN34 TM9SF2 FBXO2 PHB2 COXFA4L2 NDUFB4 GART ATP5IF1 PDCD2L GPR180 CALR INIP ZPR1 CHML DAXX COPG1 CTSV SNRPF FUBP1 HMCES EMC8 RAB25 ADI1 MRI1 ANKRD26 NELFCD NIFK BCL2L12 IFT25 NR1H2 HLCS ZNF639 CWF19L2 EIF2B5 TEX30 UBA3 SIVA1 ZNF326 NPW ERO1A SELENBP1 REXO2 GSDMC NFKBIL1 EIF2D RASL11B TBCB CSE1L ASRGL1 KXD1 DCPS HLTF HBS1L ASXL2 CCNL1 KCTD9 GPI CENPV TNFSF10 DCBLD2 FNBP1L KRT16 RPL13A MALSU1 RPL5 CHERP NUP54 GLI4 UBA52 VCAN GNPNAT1 RRP1B RPAP2 ECHDC3 KRT6B OXCT1 PSAT1 MRPL11 LSM3 RCC2 XPOT CSTB EMP2 SERTAD3 TAGLN2 SSBP2 TPD52L1 KRCC1 GMNN SMIM15 ABCC5 DHTKD1 UFD1 COPS7A PTGES3 SUPT5H CA2 TRIM29 MZT1 SPAG16 IDH2 NRBF2 CDKN3 EIF2B2 MIA PLRG1 SLC25A5 FBH1 ZHX1 CYC1 KRR1 HSPA2 ELOF1 RPAIN S100A2 POP4 VPS29 ATP2B4 TCEAL9 PAXBP1 NCBP2AS2 CDKN2B NDUFS2 TPRKB FXR1 CHCHD3 DCTN2 THOC3 RMP24 SMC4 MLLT10 MRPL50 LSM14A UROD ACAA2 SNRPG MACROH2A2 ZNF7 RBM7 TACC2 PDHA1 HNRNPA1 CCAR1 ECHDC1 STMP1 SLC7A1 TANK IVNS1ABP IGFBP5 PFKL CKAP2 FIBP RO60 SDC1 SQLE OCIAD2 RFC4 MED8 CSTF3 MIS18A TLE1 UFL1 HSPD1 JAGN1 SNUPN H4C3 CDC26 RBMX2 ATIC ZNF503 MALL TBCA PIH1D1 DYRK4 DLX5 NDUFB9 HNRNPA2B1 BARD1 USF2 CUL5 MTRES1 IL1R2 RPL8 PIK3R1 NUP107 C1orf174 LMAN1 SRPRA BAX SLC35A3 AIFM1 PSMC4 PPP2R1A PDCD2 NUP37 SULT2B1 TMEM41A ZNF83 RNPEP U2SURP FDFT1 AIRIM PRADC1 SAC3D1 HTATIP2 TLCD4 NUSAP1 PPP4R2 ATM HINT2 BSPRY NAT9 PPIG RNASEH1 PTTG1 ARMCX1 TUBB RAN EPRS1 ATP1B3 GFUS CCDC50 RAB18 RPL27 EEF1B2 ZC3H18 MDH1 BANF1 FERMT2 NCSTN FIP1L1 UBXN2A MTF1 RPS24 LMO4 KEAP1 SAP18 SET RPS7 SCAF4 DAP3 YDJC GMPS LRRCC1 OAT KLHL24 FAAP20 PPIH ASPG CMTM8 PSMB4 LARS1 MSRB2 TSPO CAMTA1 MICU2 MAP3K13 PYM1 STK25 YIPF2 RNF24 DDA1 DLGAP1 GTF3A CHRAC1 LAMTOR5 COX5B ALG2 VPS13A MVB12A GNPTAB GTF2B ATRAID DTNB SLU7 PPIL3 SLC25A37 TULP3 FABP5 MED10 CHEK2 MRPL34 G3BP2 CNPY2 SLC3A2 GLB1 NPM1 MFN1 RPL32 NSL1 RPS9 EMC3 COMT HMGB2 RPL13 TMC4 C21orf58 WIZ CC2D1A TRIM24 MRPL19 TTC3 TET1 COPB2 LTBP4 SYNCRIP HADHA ARV1 S100A10 DESI2 PTBP3 PRELID3B NECTIN4 CSTF1 ACTR6 SEC63 TLE4 HMGN1 PPP1R16A TEAD2 DSC2 TMEM59 EIF2S1 UBE2T UBB ELF5 PTGR1 FXYD3 LAMTOR2 TOP1MT TUT4 CENPW CSNK2B SERBP1 LRRC41 CDC73 SNRPC SLIRP PCMTD1 EIF4G1 RSU1 PSPC1 CKAP4 GPC4 SNRPD3 RBBP7 GHITM COP1 TMEM14B DHX36 MAF1 VPS26A PAICS LPGAT1 STXBP3 FANCL INTS10 TTC9C MPLKIP HIGD2A TMSB15A SLC16A1 ZNF439 GFOD1 SELENOT ANKRD36 USP46 KHDRBS1 DNTTIP2 MAGOHB SNX7 MIS18BP1 LAGE3 CHST9 TNK2 TBC1D10A PRDX4 AKAP8 TBCC ZC3H15 ARMCX6 SDHAF2 POLR1E PARP1 TALDO1 MTFR1 NET1 CTPS1 ATP5PF P4HA1 DGUOK GCSH TDG SSRP1 COX7C CD9 COA5 CACYBP DNMT1 CBX1 CMC1 ATP5MG DYNLL1 SDHC SEPTIN7 KIF2A NIPSNAP3A COMMD5 SIKE1 PCNP SRP19 AP3S1 UPF3A RAB3D RUSC1 TMEM147 UTP3 POMP RPS23 PPP4C RAD23B DRC9 SGCB UNG CNOT7 TKFC TUBA1C RPL18 DLG1 CLEC7A KCTD1 ACAT1 PRPF40A XRCC6 MPHOSPH10 FADS1 VGLL4 COX6B1 TMEM63A ERP29 CCDC34 PI4KB PRMT1 TAF2 MTARC1 RAE1 RALB SLC35B2 CUL2 MAD2L2 TMEM213 DYNLT1 CDK2 PUF60 COMMD6 PCID2 CENPF TMEM214 FAIM CHEK1 MTF2 HOOK1 BPNT1 PSMB1 SDHD RCN2 UBE2J2 SINHCAF SERP1 SHMT2 EIF2AK1 RBM17 NDRG2 TTC32 UBE2S MRPL47 MPZL2 RARRES1 IL17RC JOSD2 KAT5 PFKM MRPL42 MYL6 DKC1 MOB4 PPP1R1B FAM241B ATF4 FAHD2A COX11 NSUN2 MRPL37 DONSON THEM6 WNK1 CDC5L SIX1 KRT14 TMEM69 DYNLT2B MRPS21 NXPH4 DDX39A SNRPD1 CHAF1B YBX1 CXADR SKA2 PFDN5 MTHFD2L VTCN1 CALML5 HDHD3 ATF1 LMCD1 UPF3B PGLS PFDN4 ROCK2

Column: 13073_2026_1711_MOESM2_ESM.xlsx-celltype_markers-Plasma_cell
Genes (332): PDIA4 RPN1 LMAN2 DERL3 RAB30 SAR1B TXNDC11 ARMCX3 ISG20 JSRP1 XAF1 MIS18BP1 GYPC TAPBPL CCDC32 SLC38A5 MANF ZBTB38 AKR1B1 EDEM1 FBH1 DUSP5 EDEM2 SRM LMAN1 CHST12 CASP3 PSMB9 CCPG1 ST6GALNAC4 FAM3C GMPPA CAV1 CD79B PECAM1 CDK2AP2 PPM1K ISG15 CHPF MYCBP2 CITED2 PRDM1 STT3A NRDC SEC61A1 SPAG4 CXCR4 FKBP11 CD53 RRBP1 FCGR2B SLC35B1 TSC22D3 CASP10 SP100 PNOC USO1 IFNAR1 JUN CCND2 ANKRD12 KDELR1 DCPS DNAJC3 IGLL5 ADA2 PLCG2 SCFD1 GALNT2 TXNDC5 LAP3 ST6GAL1 PUS7L PSME2 DAD1 PREB SMAP2 CCM2 EAF2 ORAI2 SEPTIN6 UBE2G1 FDX1 C11orf24 NGLY1 IRF3 TMEM208 TP53INP1 OAS1 CFLAR TCIRG1 ZBP1 NCOA3 BLNK MGAT1 CRELD2 CREB3L2 BTN3A2 MTERF4 JCHAIN LRRC59 TPST2 PSMB8 SP140 CYBA PPIB SYTL1 SRPRA TOR3A UBA5 MEF2C HSD17B8 HCLS1 CCDC69 VSIR LPIN1 RAC2 BHLHE41 TNFRSF17 CLINT1 TRAM2 SPATS2 EPSTI1 NANS ITGB7 GLRX USP48 GNG7 TMEM107 PRDX4 HSPA13 TMED5 ERGIC2 SPCS1 CD48 ATM SRP54 UFM1 B4GALT7 NUDT22 YPEL5 ARSA TUBA4A APOBEC3G COBLL1 CCDC88C ITM2C HSP90B1 PTPN7 SEC61B PIM2 COPE DOCK8 SLAMF7 CHID1 HDLBP RPN2 SSR1 FNDC3A IL10RA MGAT2 TSLIG1 CDV3 PTPN1 HLA-B BIRC3 TUT4 DEF8 SELENOK EVI2B IFI27L2 TXNDC15 OGT RABAC1 ICAM3 SRPRB TMED9 PDE4B PDK1 ODC1 WIPI1 SPCS3 MZB1 TRABD PIM1 SEL1L3 LAX1 ATOSA CYBC1 IKZF3 MAN1A1 MSL3 CCNC UBE2J1 LSP1 FAABTP KLF13 FUT8 SEC14L1 BET1L XBP1 GLCCI1 CCDC167 TXNIP BTG2 GMFG MBNL2 PLPP5 STK4 LY96 MTDH TMEM258 GMPPB SERP1 NUCB2 CPEB4 SSR4 SEC24A ELL2 IL2RG IFNAR2 SMCHD1 SIL1 STK17B PPP1R10 SPCS2 CCDC88A HM13 CPNE5 IKBIP RHOH SYVN1 TIFA POU2AF1 KRTCAP2 ARFGAP3 SELENOS ICAM2 FKBP2 FGFR1OP2 IFI35 CTBS NCLN TRADD RBM33 GOLGB1 CISD2 XRN1 NXPE3 ANKRD37 LARP1B TENT5C DNAJB11 POU2F2 APOL6 HLA-C MAN1A2 KLF2 ERLEC1 PDIA6 CADM1 MYDGF IRF7 VOPP1 MT-ND6 RPL22L1 TRAM1 HSPA5 MRPS31 HERPUD1 TAGAP CD38 TMED10 TAP1 TRIB1 FCHSD2 MANEA TMEM243 TMEM214 NMRK1 DNAJC1 ACAP1 RALGPS2 CD79A NCF1 BCL2L11 MX1 CDC42SE2 DDOST FBXW7 SEL1L HSH2D EHMT1 EMP3 PGM3 GPSM3 ANKRD28 APOBEC3C CYTIP ITGA6 SEC24D SAMD9L SEC11C SND1 SYNRG VPS37B ERN1 SLC38A10 MEI1 RGS1 SUB1 DERL1 HYOU1 DNAJC4 GAS6 CLPTM1L PTK2B RNASE6 B2M DERL2 FNDC3B FCRL5 OSTC DNAJB9 RPS6KB2 SDF2L1 SSR3 NCF4 ALG5 CD27 IKZF1 IFI27L1

Column: 13073_2026_1711_MOESM2_ESM.xlsx-celltype_markers-B_cell
Genes (1075): HNRNPDL KHSRP COBLL1 DHFR RBM17 PRR13 LTA4H IFI35 PSMD13 TMC8 MCUB TNFAIP8 PPM1K NMI CHMP4A LDHB PAG1 HLA-DOA RECQL ORAI2 SRSF5 RPL9 RNASEH2B TMEM131L ARHGAP17 BRI3BP VPS51 XRN1 HLA-DRB1 RPL28 HLA-E RIPOR2 THOC2 GCA ARPC1B ERP29 PRKCB HPS1 PAK2 RPL37 PRKDC MAP4K1 XAF1 BCAS4 DNAJC7 VOPP1 TPM3 DDX3X LNPEP PHYKPL BCL2A1 KLHL6 AP1S2 FNBP4 CCDC12 UBE2D2 RAB8A SUN2 RBM38 SASH3 CYLD OGFR RBM23 TTC1 ZEB2 PLEKHO1 HSPA4 TNFRSF13C CLIC1 HERPUD1 CYFIP2 RUNX3 CD48 USP34 TCF25 PDE7A RHOA CEP57 IL16 HNRNPC ATP5F1A CD27 SUZ12 GGA2 EIF3D ZNF292 CNPY3 SRSF11 INPP5D SCIMP CCNDBP1 NECAP2 RFTN1 CKS2 RPL22 RPS12 HDAC1 RPS9 STK4 LUC7L3 SLC38A1 SS18L2 VAMP2 PAPOLA XPO1 SMCHD1 ELF1 ACTR2 PCLAF NCF4 CD74 OSGEP DAZAP1 ARHGAP30 N4BP2L2 TMX4 ERICH1 RPA1 RAP1A ZMYM2 BUB3 BCLAF1 IKZF3 ELMO1 TMEM154 RPL13 TCOF1 TBC1D1 ZDHHC21 STAG2 SP140L POLD4 HLA-DPA1 TSLIG1 ARID1B MAP3K1 FCMR RASGRP2 CD22 CASP4 PARP14 FAM3C ADAR MEF2A TAP1 BMP2K TMEM156 HCST PNISR EIF3F NFKB1 PHF11 MYO1G RPL6 AKAP13 TAF1D HNRNPH1 ZC3H13 SF3A1 HLA-DRA UBE2D3 PCF11 VCP ACIN1 SNRPB CLINT1 MTF2 ARID4B HOPX RPAP3 SP100 SNRNP200 HAUS1 ZBTB38 MEF2C H4C3 COTL1 SYNE2 TUFM CYRIB GTF2E2 SAFB2 PTPN2 LSM14A RPL30 NOP58 DAAM1 UBE2R2 NPM1 MS4A1 RESF1 SKA2 SMC2 DEF8 ADAM28 HLA-DQB1 MCM3 RBBP7 TMEM243 PHF3 STRBP PNN SMC6 PPP1CC ATP5F1D NCOA3 CD79A ARPC5L CEBPZ CHD7 CAP1 HLA-F IDS NUDT22 TACC1 CNPPD1 CCR7 ANKRD44 RNGTT KPNB1 MAP2K2 TWF2 EMP3 AIDA UBE2L6 CCDC69 CORO1A ACTR3 KANSL1 SH3BGRL3 NSD3 CLECL1 XRCC5 CLK1 GTF2B CCDC85B OAZ1 HNRNPM NIPBL SRSF1 PRDM2 FIP1L1 TRA2B C1QBP CXCR4 RABGAP1L GYPC ATAD2 ZNF331 USP15 SNX2 IL4R DDX5 TRIM38 SNRNP25 RMDN1 RPL5 USP10 CEP350 NSD1 KDM4B CHD2 TGFBR2 AFTPH VASP CMTM7 NCKAP1L PRPF38B HNRNPA3 UBA2 UBE2S PTPN18 CDC40 EHMT1 PPP1R18 PNKP USP8 M6PR CD83 ARHGAP25 ZNF721 CCND3 SELENOT RSRC2 HNRNPR SINHCAF ROCK1 RANBP2 MOB3A PLEK DUSP2 BANK1 CNOT1 SPIB WIPF1 NCF1 EML4 ACAP2 PPP6R1 DDX39A GBP1 NOP53 BOD1L1 G3BP2 GPR183 FMNL1 CHD1 MCM7 TADA3 SETX PHF6 CD79B TIAL1 SWAP70 THRAP3 PARP9 B2M ACTB BAZ1A DOK3 OGT NFKBID HMGN1 EEF2 C19orf25 RBM5 ANAPC5 LYL1 PPP2R5C SMDT1 QRSL1 RBMX ZNF791 SMG1 MIER1 IKZF1 SFXN1 CELF2 VPS13C RPS7 EPSTI1 PPP3CA SYS1 RBM3 STAT6 PTMA ITSN2 MTPN RPS8 WDFY4 FYRD1 PTEN BCL2L12 RPL4 CTSH SND1 TOP1 CCNI CCDC88C PRKD3 TCEA1 PTPN1 RGS1 DOCK2 NCOR1 LAPTM5 IFI16 IFI44L CCNH RBCK1 TNIP1 SMIM14 ANP32E NEMF TSC22D3 FCRLA CD40 CAPZB PTPN6 BIN1 CSK SMC1A MBNL1 PTBP1 U2SURP FNTA CYBA AATF RPS23 CYBB RAP1B SF3B1 TAGAP CDV3 SHISA5 CCAR1 POLR2G ARHGEF1 SRSF10 ATG12 ZNF655 GLRX TPT1 IL2RG EIF2S3 EMB ARHGDIB CHURC1 FAM107B IRF8 SMC3 TIFA STAG3 DNMT1 BIRC6 SNX29 POLR1H MTMR14 FLOT2 OTUB1 WASHC4 SLTM ACTG1 DNTTIP2 ZBTB7A FAM133B ARHGAP4 CHCHD10 EAF2 ZRANB2 TNFRSF14 CTCF ITGB2 CDC42 TAPBP PIKFYVE HLA-A UBE2I RGS13 NIN ARHGAP24 ATOSA VHL BIRC3 DDX6 TCERG1 NGLY1 MED28 LAT2 PLCG2 GTF3A RHOF SERPINB1 RPL29 CLEC2D RTF2 TPP1 CAT RAC2 CUL3 ANKRD13A ERBIN CAPN1 CDC42SE2 HELLS CFL1 RPS29 AIM2 VPREB3 EIF2AK2 RBM26 STIM2 PCBP2 SZRD1 PPP4R3A RICTOR RPL7A WEE1 TRMT1 OXA1L ANKLE2 CLEC2B SP110 HLA-DPB1 RPS28 ARHGDIA SP140 SHMT2 EEF1A1 PHACTR1 ISG20 INTS6 UBE2G1 HLA-DMB CCDC50 TNFRSF13B PRRC2C FCRL5 UPF2 PRPF8 YWHAB PABPC1 LPXN CRYBG1 EZH2 SRSF7 PPM1G SLC25A3 ZNF106 LSP1 TGFB1 BNIP2 PTPN7 IK SECISBP2 SLBP TYMS PLEKHF2 SEPTIN6 SAMD9L ACADM RNF213 SET RPL34 ACAP1 DEK LBH IFI27L2 IGBP1 RPL21 TINF2 TRABD BBX ODC1 BAZ1B PPP1R7 CD72 NASP PAX5 TERF2 NR4A2 SMARCB1 HLA-DMA STX7 HIGD2A LY9 NUP210 ETS1 IDI1 DNAJC15 PTDSS1 CHCHD7 ATP2A3 DHX36 SHKBP1 GSDMD KDM6B RIC3 FXYD5 PHKB EIF4B DEF6 FGD2 DNAJC9 MIS18BP1 CHORDC1 SUPT16H SRRM1 GMFG AP1B1 CARD16 ZC3HAV1 CEMIP2 RPS15A PIK3IP1 LY86 RASSF5 CD52 ARL6IP5 MBD4 RAN HVCN1 GBP4 SNX10 SNAP23 AKIRIN2 NAP1L4 HMGN2 TRAF5 RPA3 TMSB4X RPL26 ARPC4 DOCK8 BPTF EFHD2 ZNF430 BCL7A RGS19 RPS26 TPR MX1 ANKRD12 HADHA MKNK2 MAPRE2 PLEKHA2 ARID5B ABI1 SERBP1 CXXC5 RNF126 SEPTIN1 KRR1 EPC1 CTSS CREBRF LSM7 DNAJB14 SRSF4 PSME2 CHD8 EVI2B UXT PPIH DCK RPL14 ZNF644 ARHGAP15 MRPL44 CALM3 MBP TBC1D10C CCDC32 PCM1 TXN2 SPI1 ZNF581 RPL36AL ARPC3 SETD2 SELL CFLAR EZR DIAPH1 HMGA1 SFPQ PFN1 PIAS1 SYTL1 JMJD1C NAP1L1 MYO9B HNRNPL DNAJC8 PMPCB CHD4 SEMA4D BTN3A2 IMP4 ARPC2 KMT2A PHIP CREB1 H2AZ2 RFC1 CENPM RPL32 MZB1 SNW1 BAX CCM2 SNX17 LSM8 CD2BP2 PRPSAP2 SNRNP40 HERC4 RABEP2 ATRX DNAJA2 GABARAP HSH2D ANP32A PIP4K2A EVL RBM33 GSTK1 SKAP2 POU2AF1 RPS3A DUT ORMDL1 COMMD8 BIK RASSF2 SAFB GIT2 CDK2AP2 SSH2 LGALS9 LYN C12orf75 TSC22D4 SNX5 CREBZF PSIP1 TRAPPC1 FERMT3 ARID1A PTTG1 HLA-DRB5 RAB3GAP2 RPA2 CNN2 UBE2J1 CD47 PXK EEF1B2 RSRP1 MIDEAS SORL1 TLN1 TBC1D5 SCAMP2 ALOX5AP PSMB8 CD19 HNRNPA2B1 UBE2N UCP2 SYF2 DRAM2 DDX27 ARHGAP45 TLE4 PHB2 PIK3AP1 CAMK2D RALGPS2 MAP4K4 ST6GAL1 NUCLEOLIN HNRNPUL1 NR3C1 USP48 BASP1 ENTPD1 SREK1 EIF3A PCSK7 NIPA2 SON HP1BP3 BLK CD53 OTULIN APOBEC3G HMGB1 CD82 CHI3L2 LAP3 EEIG1 ICAM3 SELENOH LYSMD2 SYK BTG1 GPSM3 ZFP36L2 IRF3 CDK13 LMO2 H2AX HCLS1 SMC4 STAP1 EWSR1 RRAS2 HLA-DQA1 TRAF3IP3 RNF145 CAPZA1 SHOC2 TLR10 RPS13 SPG7 IRF7 SMARCC1 PAFAH1B1 WSB1 DAZAP2 PFDN5 CYTH1 GLS MARCHF1 LTB RAB30 HNRNPA1 MAP3K8 HLA-DQA2 PPIG CD55 ARID4A ARHGAP9 R3HDM4 RBBP6 SH3BP5 MOB1A SS18 RELB PPP1CA SH3BGRL RBM25 OFD1 PRPF40A TRA2A MDM4 ACP5 IRF2 OGA ATP2B1 IRF1 PABPC4 RPSA SIPA1 EIF5A TAF15 HNRNPD NKTR TTC14 NT5C IDH3B TNRC6B KMT2E EXOSC1 SYNRG CD69 LMNB1 EIF3L RAB8B MTERF4 GDI2 CCDC167 HHEX GNAI2 CARD8 METAP2 DBNL UTRN ANP32B SLC2A3 SIRT7 TMED8 KLF2 TANK WDR33 FUS ANXA6 RHOG RPL18 GCHFR MT-ATP6 EIF3G PDCD2 JAK1 RPL12 SEC14L1 PNRC2 GCC2 LSM10 SYNGR2 FCHSD2 AKNA LPIN1 RCSD1 APOBEC3C RSF1 CYBC1 RILPL2 MED10 BLOC1S2 STK17B MAT2B PPHLN1 RBM6 MALT1 MRPS31 SYNE1 EXOSC8 PSMB9 DGKD LIMD2 RNF19A ZNF638 FNBP1 CYTIP SRSF3 BTK ADD1 RBBP4 SF1 RPS21 UBTF TCL1A RB1 BLOC1S6 AFF3 ZCCHC10 PSME1 BFAR KHDRBS1 TAOK3 SYVN1 PKIG FUBP1 LBR TXNIP ARPC5 ADD3 PPP1R12A ZBTB44 RNASET2 TCF4 ATM ZCCHC7 MAD2L1 HNRNPF HLA-C NUDT1 SPEN CYB561A3 EPS15 TFEB CPNE5 EIF3M CALM1 ATP5MG RPL11 KIF2A SEPTIN9 ECHDC1 POU2F2 PARVG STK17A SCAF11 FGFR1OP2 APBB1IP BLNK PLEKHJ1 PSMB10 CMTM6 BCL11A TAF10 TUT4 MICAL3 ANKRD11 ZNF207 PDE4B HSPA8 YPEL5 MAP3K2 LCK DDX17 KIF20B PTPRC CTNNBL1 GGNBP2 ARFGAP2 RHOH MSN SERPINB9 SYPL1 KDM5A TMC6 POLR2A ITGAE CNTRL SMIM20 ILF3 FIBP ABHD14B CHD9 GRK2 OSTF1 MCM5 DNAJC10 LRRFIP1 HMGB2 SNRPA SMAP2 LCP1 UBXN1 DAPP1 CBX5 RACK1 SIT1 HNRNPK TMEM131 SEL1L3 IFT57 FAM111A DDX24 FKBP5 TRIM22 WAS HLA-B SOCS1 CNOT2 TLE5 WDR1 OAS1 SUSD3 RPS27 TERF2IP RAB29 SAMSN1 TCIRG1 ARGLU1 NUDT21 IRAG2 REL TMPO CCDC88A TUBA4A BLOC1S1 RPS25 GPBP1 FAU AIP MYCBP2 PDS5A NUB1 SF3B2 FOXN3 YME1L1 STAT1 SNX6 NSA2 UVRAG XRCC6 USP47 AKR1B1 DCP2 LARP7 POLR3GL MITD1 GRB2 PLAC8 PPP1R2 RPL22L1 SAMM50 RGS2 GLIPR1 ATF7IP MRPL54 CIITA LSM6 ZNF148 RASGRP3 PARP1 TP53 HLA-DOB MFAP1 CD37 SEPTIN7 NT5C3A PTK2B NFATC2IP EIF1B NOP56 SH3KBP1 SMARCA5 IFITM2 ATP6V0D1

Column: 13073_2026_1711_MOESM2_ESM.xlsx-celltype_markers-Mast_cell
Genes (844): PTDSS1 CD58 HPCAL1 BABAM2 CCDC69 STAT1 RPL32 CSTPP1 CDK15 RGS2 RHOA PYCARD MAX IFI27L2 SRI SELENOK DPP7 TINF2 LAPTM4A CAVIN1 TDRD3 TNFSF10 FOXP1 ZEB2 STARD3NL ATP6V0A2 DOCK2 RASSF1 PRMT2 KIT GPR34 FCER1A RHOT1 MTLN CMTM6 CADPS MBNL1 RASGRP4 RAB37 CD84 EIF4B STX3 GSTK1 SNX29 LGALS3 ANXA1 PFDN5 SCIN SEMA4D CD63 ZNF428 S100A4 SLC27A3 CHN2 HYI ADRB2 ARMH1 CYLD CCND3 SWAP70 GABARAP LPCAT2 ADCYAP1 SLC44A1 IL4R S100A6 OAZ1 FLOT1 USP15 GPSM3 LEO1 PRNP DHRS9 CCNDBP1 CYSLTR1 CYBC1 CMTM3 PARVB CD53 CD52 JUNB NTRK1 SUPT20H HERPUD2 TNFAIP8 CD9 ALDH1A1 FKBP8 IGFLR1 WDFY2 SERP2 RASA2 RNF146 NMT2 HADHA TESC NTM HPGDS AKAP5 DEF6 SLFN5 H4C3 TMX4 CSDE1 SERINC3 PTPRC RAC2 C18orf32 RPL37 SLC16A3 GLUL AMHR2 AGTRAP HNRNPDL TBXAS1 CAVIN2 STAP1 METTL17 ARHGEF1 SPECC1 MS4A2 TAL1 CKLF UBXN1 SEC11A MANBA ALS2 TYROBP TENT5A ACOT7 ITPR1 R3HDM4 VAT1 MAPRE1 UQCRHL MYL12A PRIM2 ADGRE5 SEPTIN9 ARPC1B MAPRE2 TGFBR2 ABCC1 SMIM29 CASP1 CDC37 LRMDA SERPINB1 FAM13B DHRS7 SLC67A1 SECISBP2L PTMA AP2M1 RBCK1 IL33R SYTL2 RPL14 CHLSN WAS AGPS OTULINL FMNL3 NR3C1 TMEM219 MPP1 LAT2 CMC2 RACK1 ATP5F1C MICOS10 PSMB8 RBMX ATP6V1F NOP53 LENG8 EIF3K NAPA PRR13 NSMAF GNPTAB SPI1 BLVRA PLEKHF2 CSF2RB ZBTB20 RPL11 SEPTIN2 SYTL3 LRCH1 SOCS1 RAB34 C21orf91 PSMA6 FER WIPF1 DOCK10 HS6ST1 DCBLD2 SLC4A2 PCBP2 DNAJC19 ULK3 DEXI CD74 ACTR3 TRAF3IP3 PTAFR SMAP1 HOXB4 GPX4 TMEM154 ACAP2 P2RX1 SNX17 LIMD2 PAG1 RNF130 MARCHF6 SPNS1 CAST CHST11 SLC45A3 RGS13 AP1S2 NCF1 LIF FNBP4 DOCK8 ARHGAP15 NICOL1 SVOPL RAB24 DOCK11 HHEX LYL1 RSRP1 LGALS9 EEF1B2 IFITM10 FAU CD83 CD300A TMBIM1 RAB32 PAK1 CAMK2G BACE2 FERMT2 ZBTB48 APOBEC3C RPL7A FAM174C TAP1 TGFB1 CAP1 FAM111A CDKN2AIP AHR SLC2A3 HSD17B12 IL18R1 HSPA1B ABCC4 HCST DENND4C ANXA4 TSC22D3 CIRBP EID1 RPL6 CHST12 NCOA4 MIER1 FUCA2 MTHFD1 PAQR5 WSB1 NUDT1 LMO4 DPYD CPA3 TCEA1 STAT6 CLEC12A KLF6 LAT STK17B ARPC2 PHTF2 WARS1 BMP2K PKIG RHOBTB3 GYPC FBXL5 STX11 ILK SNX5 PLAAT4 CD99 CALCOCO2 PTPN6 MRPL16 SRSF5 HLA-F PRDX6 ST3GAL3 FXR1 PLCG2 NFE2L3 CHD7 RBKS GCSAML ALOX5 RAB6A RARA FBP1 C12orf57 PCBP1 MYO9B ARPC3 SNX20 ABCA1 CST7 TAOK3 EGFL7 GPX1 PROS1 COMMD6 TIMP3 CATSPER1 TRIR PHACTR2 TPP1 PLGRKT ATP5PB SEPTIN6 DUSP6 IDS SKAP1 MSRA EPB41L1 CNBP ASRGL1 LAIR1 ACADVL MRPL54 SYNGR2 ITGAM IFITM3 ARHGAP25 BST2 VPS28 BTN2A2 MAT2B KREMEN1 GALC BBLN HOXB2 TMEM9B MEIS2 CANX PCGF5 STK4 VAMP5 ADGRE2 UBA7 LEPROTL1 UBB PYURF SP100 CTTNBP2 PSMB10 C1orf174 MID1IP1 RASSF5 TCF25 ITSN2 MAOB ASAH1 ARHGEF6 AIP AHNAK NDUFV1 ADAM12 HMGN3 PEPD MCTP2 HSD17B11 SHFL GMPR GMFG BTG1 NFKBIZ PLD3 KMT2E ANTXR2 NDST2 HSPA8 CTR9 LAPTM5 PLK3 RPL22 NUCB1 SCAMP2 ABHD14B PAFAH1B1 TSPYL2 CD22 RO60 SLC30A5 SH3BGRL PDCD1LG2 HNRNPA2B1 ARHGEF3 CTSW PPP1R18 P2RY14 EPSTI1 REPS1 VSIR SHISA5 POLR3GL TRPC4AP SNAP23 TPSAB1 SDSL ITM2A EMP3 RAB27B COL9A2 CCNG1 SEPTIN7 RPL36AL SH3BGRL3 PABPC1 CASP8 HMGN4 GBE1 MAN2B1 MAPRE3 GNPTG ZNRF1 ARL6IP4 MAP3K8 HSD17B4 PSMB9 CLINT1 TMOD3 HLA-B BTG2 ANXA11 MSN NT5C ANKRD44 COTL1 ANKRD27 BEX4 UBR4 NR1H2 MBOAT7 HLA-DPB1 CTNNBL1 EIF3F HLA-DRB5 PLPP1 SGK1 MYD88 HPGD PSME1 CAMLG C3AR1 ATXN10 PLAUR FCER1G BLOC1S6 TESPA1 PCIF1 CAPZB TNFRSF14 TWF2 BTK HLA-DQA1 CARD8 ELMO1 DAPK1 PPIP5K2 GRB2 HIF1A PRKX H2AZ2 HDC FOS TRAPPC1 TSEN54 CLNS1A H2AZ1 IKZF3 UBE2L6 INKA1 CPPED1 ATP2A3 IRF1 CTSD CASP4 AKIP1 ADCY7 RPL30 PARVG DAD1 WBP1 DOK3 GPR65 SLC2A6 ARHGAP18 RNF216 RPL34 CNPY3 DUSP1 TSPAN4 ABRACL ATP6V0C CIAO2B NACA CCDC88A ITGA4 ANKRD28 ACER3 M6PR SQSTM1 SAMSN1 GABARAPL2 NSA2 PIK3R6 STAT5A LAX1 IKBKB H3-3B DDAH2 PHYH TBC1D9B PDIA3 IL18 CD44 IFITM1 IFITM2 BTN3A1 CRTC3 MRPS6 EIF3L CRBN SRGN HLTF ATG16L2 FHL3 SEC22C RENBP ESYT1 MAPKAPK3 TNIK PCTP VIM RAB11B TPST2 EIF2S3 ICAM3 H3-3A HBB RHOH DRAP1 ACSL4 MICOS13 RAP1A MPHOSPH8 ALDOA CPQ LYN DTNBP1 HS3ST1 GATA2 LTC4S GBP2 GRAP2 DNAJC4 SMYD3 PDE4A B2M MITF SELENOH TIMP1 VWA5A DR1 CMPK1 ARL5A CXCL16 TFB1M MLPH TPSB2 ACP5 TUT4 SPCS1 OSBPL8 PGD CD69 SPATA20 FERMT3 SH3KBP1 SLC43A3 PSME2 RALB SLC10A3 LPXN GLIPR2 ARHGDIB HIGD2A FIS1 RGS1 CIAO2A TRIM69 NDFIP2 NHSL3 CNRIP1 NCKAP1L ST13 UNC13D VPS13C MRFAP1L1 HLA-DPA1 SCAF11 CAPG CCNI STMN1 PPP1CC PSMF1 CSK WASHC3 NSMCE1 DNAJB1 PRKAR1A CALB2 PARP4 CHRNA7 PROCR SIGLEC6 CD37 VMA22 ACTB POLK SLC11A2 EEF1A1 EMILIN2 TMC8 CCDC85B TCIRG1 GALNT6 LYST ELOVL5 HLA-C CYB5R3 WDFY1 LPIN1 MATK CYSTM1 ATP5F1D RGS17 NME2 HLA-A TAGLN2 OSBPL9 NCF4 ZFP36 SCRN2 SYK SLC18A2 PPM1H CNIH1 RPS27L RPS26 CDC42EP3 SLC39A11 LDHB CD33 BNIP3L PLEKHA2 TMSB10 TACC1 UBE2D2 ITM2B IKZF1 CNN2 EFCAB14 ENO2 FOSB PPDPF BET1L ABHD2 EDEM2 MBP PMP22 TBC1D14 NPC2 PTPN7 ZMAT3 EIF1B NEK6 RGS19 WBP2 LITAF DAZAP2 ATP5MC2 RPL29 GNS MOB1A PLAT CLU PTGS1 AKAP13 SMIM3 KLRG1 CDK5RAP3 HAVCR2 LCP2 NKTR RNASEH2B GM2A LRRFIP1 RPS13 RIN3 TRNT1 RNF145 IRS2 CELF2 GAPT SARAF HLA-DMA HLA-DQA2 ZFP36L2 ARRB2 SLCO2B1 TIAM1 TRMT1 TMEM220 GBP1 ATP6V0E1 NAV1 CST3 ITM2C PLP2 TBPL1 ST3GAL4 DUSP14 DENND1B CDC42SE2 HCLS1 BNIP2 OXA1L PRPS2 ARHGEF40 MTHFD2 FYRD1 RHEX TMEM273 RGS10 CD82 GPR35 RHBDD2 SNX3 CALM3 LIX1L BATF AREG PRKACB BACH1 STXBP5 TPSD1 PDCL GRK2 RNF187 MPG ELL2 RHOG ALOX5AP XAF1 ARL6IP5 PPP1R15A TMEM233 SUMO2 PRKCB CRTAP CD48 SF3A2 SDCBP COL18A1 NBAS IL2RG CNST POLD4 CORO1A CD68 STXBP6 USP48 CARD16 C1orf162 LETMD1 GALNT11 PEBP1 GALNT2 LCP1 HLA-DRB1 NIN RPL5 FXYD5 KIF13B OSTF1 CLIC1 EIF5 RBIS EEF2 SUPT4H1 NDEL1 MAST4 AZIN1 PHF1 IFIT3 HLA-E BTN3A2 GTF2F1 SASH3 LGALS8 DLC1 WASHC1 VAMP3 CYBA RABGGTA OXNAD1 NUDT14 ARHGAP30 FLI1 TMEM255B ARHGAP6 TXNIP RPS6KA5 GATA1

Column: 13073_2026_1711_MOESM3_ESM.xlsx-cycling_state_degs-Cycling
Genes (37): CDK1 SKA2 SMC2 MAD2L1 SMC4 HMGB2 H2AX TOP2A CENPF TYMS H4C3 UBE2T PCLAF BIRC5 KPNA2 ANP32E HMGB3 CENPW TK1 NUSAP1 ATAD2 ZWINT CENPM UBE2C CDKN3 MIS18A MKI67 GGH CCNB2 UBE2S TMPO PTTG1 TPX2 DTYMK CKS2 CKS1B CTHRC1

Column: 13073_2026_1711_MOESM3_ESM.xlsx-cycling_state_degs-G0_cells
Genes (216): FDCSP GBP1 OPTN STK24 TRIM29 SLC25A37 LAD1 KLF4 PLS3 KRT81 PSMB8 PLAUR CCN1 HLA-F CTSC MYL9 GADD45A DSC2 EGLN3 CSTA RND3 LCN2 ARID5B GAS6 CAV2 ID3 HLA-DRA C1S FLNA CASP4 RAP2B CMTM7 ADGRG1 MSN CLDN1 SERPINB5 PHLDA1 PDLIM4 S100A2 PSMB9 DEFB1 PIM1 TINAGL1 HLA-DPA1 DMKN MPZL2 MYH14 SSPN GABRP APOL6 NNMT NMB MBP FXYD5 COXFA4L2 TPM2 SPATS2L NCOA7 GAN CDH3 RHOV FSCN1 NDRG1 ITGB4 MIA KRT23 TNFAIP2 TAX1BP3 HLA-DRB5 DSG3 S100A8 ID4 LEMD1 RABGAP1L KRT5 SFRP1 TMEM45A VGLL1 KRT6B CALD1 DPYSL2 ANXA3 HLA-E SPINT1 NTRK2 S100A9 SOD2 KRT6A WWTR1 MFGE8 SAA2 IGFBP3 DEPP1 SAA1 TYMP S100A4 HLA-DRB1 PIM3 CXADR BGN PLSCR1 SLC6A14 SORBS2 CXCL17 CARHSP1 IRS2 SDR16C5 GBP2 PDZK1IP1 YBX3 KLF5 TNFSF10 BRI3 SYNM SH3KBP1 KLF10 TAGLN NCK1 SERPINE2 RCAN1 BTG3 BACE2 LY6D FOLR1 CX3CL1 CD82 S100P MYLK MMP7 PKP1 HLA-DMA CEBPB FOXC1 HLA-DQB1 ARRDC3 ITGB8 RNF145 TMEM176A PARP14 CXCL16 KRT15 NMI PRNP ISG20 SOCS3 TMEM176B TNFAIP6 SGK1 MX1 GPNMB CAPN2 MAFB LY6K CDC42EP1 CLIC4 USP53 ICAM1 ZC3H12A RARRES1 ATP1B3 VWA1 SMCO4 CSRNP1 PELI1 RBMS1 CHI3L1 APOD IL32 MALL HLA-DPB1 CP TAP1 CALML5 GIPC1 ATF3 CD55 ANXA1 IFI44L LIPH CEBPD IGFBP7 IRF1 GSN UGP2 SOX9 EMP1 KRT14 CRYAB SFN BIRC3 IFI27L2 WFDC2 PMAIP1 TRIM47 CHI3L2 NDRG2 CDKN1A SLC44A2 KRT17 ASS1 CIMAP1B CD47 EDN1 VAMP5 MAFF CITED4 TMBIM1 ID1 CD74 KRT16 FBXO32 SP100 PROM1 SDC4 CDKN2B SLPI
